Source: Rummagene, which extracts columns of genes from supplementary tables. Genes are given as human symbols even where the study used another organism, and not in the table's order.

Genes (9): CCL2, CCL20, CCL3, CCL4, CCL5, CX3CL1, CXCL10, CXCL11, CXCL9
Column: v1.xml-Table_1-Chemokine

Genes (5): CCL2, CCL5, CXCL10, CXCL11, CXCL9
Column: v1.xml-Table_1-Common_names

Paper: PMC4935758
